Paper: PMC10247366 (part 2 of 2)
Gene lists read by software from the paper's tables and supplementary files (Rummagene). Names were converted to human gene symbols, whatever the organism studied; row order is not kept.

Column: 41586_2023_6089_MOESM11_ESM.xlsx-Ext_data_Fig_8e-Protein_names
Genes (19): RTN3, USP9X, USP24, ARL6IP5, GABARAPL1, HUWE1, RTN1, RETREG1, GABARAP, RTN4, USP14, REEP2, USP5, REEP4, ARL6IP1, RETREG3, AMFR, ATG7, ATG9A

Column: 41586_2023_6089_MOESM11_ESM.xlsx-Ext_data_Fig_8f-Exp_Venn_diagram_from_BiCAP_interactomes
Genes (47): DDX39A, RANGAP1, GPS1, SLC38A1, MT-ND4, REEP4, XPO1, SEC63, UMPS, ABCB7, BZW1, ATP5MG, EXOC5, USP14, JAGN1, MLEC, MYO6, PITRM1, STX5, SAMM50, EIF2B1, CYB5A, CAND1, DIAPH1, IPO5, TRRAP, KPNA2, RPN1, NCDN, CELF1, AP2A2, PIGK, PIGS, HSD17B11, REEP2, KPNB1, TMEM161B, MGST3, SLC25A4, TM9SF4, NUP188, TMTC3, COA3, TUBGCP2, SYNE1, CUL2, WLS

Column: 41586_2023_6089_MOESM11_ESM.xlsx-Ext_data_Fig_8f-Unnamed_5
Genes (26): SMPD4, MICOS13, PTGES3, IRS4, NCAPD3, MKRN2, DPM1, ELOB, LRRC47, LRRC40, MCM5, TIMM50, LARS1, SRP54, FAM3C, ZDHHC3, EIF2S2, KIF2C, NUP133, ASPH, ATG9A, DCAF7, PRMT3, DNAJA3, SLC35E1, TMED2

Column: 41586_2023_6089_MOESM11_ESM.xlsx-Ext_data_Fig_8f-Unnamed_10
Genes (11): DCUN1D5, STRN, PYCR3, ARHGEF1, RFC3, CTNNBL1, SLMAP, GJA1, ZDHHC7, CLN6, SMC2

Column: 41586_2023_6089_MOESM11_ESM.xlsx-Ext_data_Fig_8f-Unnamed_16
Genes (266): USO1, MDN1, NCLN, SCAMP2, SLC16A1, RTN4, ESYT2, TM9SF2, PDS5B, CPSF3, RETREG1, GBF1, MAGED2, TECR, ATP5PF, CERS2, SCAMP3, COPS2, SEC61A1, NUP107, HSD17B12, ARL6IP1, SCD, COPG1, INTS3, HACD2, SLC3A2, SPTLC1, ATP1A1, EXOC7, RAB3GAP1, AUP1, USP9X, COMT, CNOT1, KDELR1, SRPRA, NCAPG2, WFS1, SLC4A2, RDH11, MSH6, EXOC2, ANKFY1, RFT1, STAG2, NELFB, CYFIP1, CTNND1, OXA1L, EXOC1, PPP6R3, STT3A, VAPA, HTATSF1, ZW10, PTDSS2, BTAF1, SLC25A10, ORC3, VDAC2, DNAJA2, ESYT1, DHCR24, DCTN1, NCAPG, CNBP, TUBB4A, TM9SF3, GPR180, RMND1, XPO5, NCAPD2, AQR, SURF4, CYP51A1, UQCR10, SLC1A5, AARS2, TOMM70, PDS5A, LMAN2, ATP5F1C, RAB3GAP2, MAPRE2, GEMIN5, MYO1D, MT-CO3, WDR11, FANCD2, VPS26A, STT3B, KPNA3, HELLS, EMC1, TMEM33, EI24, MACO1, NAA15, BSG, MMS19, IPO11, TRAM1, COQ8A, SEC23IP, TIMMDC1, ANAPC7, FANCI, SOAT1, EDC4, GALK1, DNAAF5, TBCB, ICMT, LBR, NCKAP1, SC5D, HAT1, EIF4G2, MT-ATP8, KDELR2, HAX1, UFL1, IDH3G, PMPCB, SACM1L, SCAMP4, MTOR, SLC25A11, ECPAS, SRPRB, XPOT, PTDSS1, LETM1, THOC2, DNAJC7, NDUFA10, COPG2, ATP13A1, ELP1, YIPF5, ATP2A2, B4GAT1, USP24, IPO9, TMEM43, MRI1, HACD3, NDC1, USP5, ARL6IP5, VDAC3, LCLAT1, GCN1, KIFBP, MTREX, ATAD3A, PPP1R8, TNPO3, POLR1A, CIP2A, TMEM161A, AMFR, ACSL3, NUP155, BIRC6, ATXN10, GEMIN4, AP2S1, GABARAP, LMBR1, SNRNP200, ATAD1, PYCR1, SLC19A2, ATP5MJ, ATAD3B, PYCR2, ANO10, EMD, SNX27, SLC39A14, TACO1, SLC35F6, TBC1D15, DAD1, DDOST, TELO2, TMX1, PRIM1, SLC30A7, HECTD1, DNAJC11, MSMO1, SUCLA2, CUL5, POMT2, ACP1, DCAKD, SPART, NUP93, SLC25A3, RER1, VAPB, LIMA1, TUBA1C, PREB, SUPT16H, NDUFS3, MT-CO1, SGPL1, FKBP8, SIGMAR1, UBR4, HEATR1, SRP68, NSDHL, MT-ATP6, AFDN, SLC25A13, RAB7A, FADS2, MAGT1, PGRMC1, COX15, VPS35, IPO7, RFC5, TBL2, PRKDC, SPTLC2, NCBP1, ATP2B1, ATP1B3, CEPT1, DHCR7, CERS5, GPAA1, TUBB2A, FAF2, RTN3, ATP6V1H, ATP5PB, TMEM208, COPA, VDAC1, MRTO4, ATP5PD, RETREG3, PFKP, NCAPH, RTN1, EBP, CERS1, MT-CO2, ACAD11, NUP205, TUBB6, HUWE1, UNC45A, PTPN1, SLC25A1, ATP1B1, IPO4, CNIH4, RCN2

Column: 41586_2023_6089_MOESM11_ESM.xlsx-Ext_data_Fig_8g-Unnamed_3
Genes (9): AMFR, RETREG1, KDELR1, RTN4, VDAC2, USP24, VDAC1, CKAP4, REEP2

Column: 41586_2023_6089_MOESM11_ESM.xlsx-Ext_data_Fig9i-667_elements_included_exclusively_in_V1-FAM134B_AMFR
Genes (640): ALDH5A1, YWHAH, ZC3HAV1L, UBE2E2, GTF3C4, FECH, LAMP2, TMX2, KNTC1, USP19, SEC24B, TCAF1, SLC30A6, NAA35, NUP155, UCHL5, NDUFA8, PSMC4, NDUFA10, GET4, NUP37, ANKRD13A, PCID2, LTN1, SHROOM3, PSMD3, RAB8A, CDKAL1, PDHA1, DNAJC19, GRK2, ASPH, PCBP2, USP22, MAGED1, NDUFA5, DDX19A, HSDL1, PRKCI, TARS2, CD151, ANKFY1, POLA1, UGDH, DYNC1I2, RRM1, MSMO1, PTPMT1, UROD, GABARAPL1, SLC12A2, EXOC7, WASHC4, MAEA, PUS1, INTS4, TRUB1, FAIM, WDR77, MYO1B, MTX2, DYNC1LI1, PTPRF, FHAD1, DNAJB6, CAPN2, FNDC3A, MID1, GRHPR, NUBP2, ERGIC2, DNAJC13, CDC73, SCYL2, SLC33A1, LEMD3, PSMA6, NDUFS6, POLR1A, KIDINS220, TBCD, URB2, DCK, NAA50, PLD3, IMPDH2, BUB3, RNF126, SCML2, PTRH2, CIAO2B, RIOX2, TES, COX5B, EXOC8, DPY19L1, PSMC6, SARAF, ADH5, KLK8, FASTKD5, VCP, SQLE, TOR1AIP2, CMBL, NUP88, PGLS, SCAMP4, POLR1C, PPP1R8, FSCN1, ILK, PRIM2, HPF1, TUBB3, DIPK2A, TFB2M, CDC123, EXOC6, IQGAP3, ARHGAP17, POLR2B, STAG1, NDUFA6, ASCC3, WLS, THOC5, PSMG2, TUBGCP4, DNAJA3, IFT25, MAP2K7, UFD1, RUVBL1, LANCL1, MAN1B1, TMEM165, CLASP1, DSG2, PGAM5, VPS16, ERLIN1, MTMR1, NUP98, CCNB2, PSMA4, MRPS27, UBA2, TAB1, GSK3A, UBXN1, RAE1, COPZ1, IFRD2, RAB13, GMDS, PI4KB, ECHDC1, ODR4, CHCHD6, PSMA1, NDUFA11, ANXA11, APOOL, DPH5, PPA2, KYAT3, IRF2BP1, EEF1E1, SDHB, PI4KA, TM9SF1, UQCRC2, XAB2, AGL, RPP30, CNOT10, UBR5, VAMP7, TBK1, LEMD2, MED23, PRKRA, POLR2C, TMUB1, KIF2C, AKAP8L, GPAT4, TXNDC17, RIOK3, SMC2, DHRS7, ERLIN2, DPYSL2, AP2B1, STEAP3, TFIP11, USP33, CERS5, SPG7, CBS, SKP2, UFSP2, ACADM, HADH, OSTC, C3orf38, MAP1S, DBNL, SFXN4, SEC13, IRAK1, VPS53, CCT7, AARS2, CDS2, DGAT1, ATL3, STOML2, RB1, CELF1, RINT1, PSMD4, ATXN3, UBE2Z, STXBP3, TSN, MRPS17, DDI2, PRC1, RNF170, TRAFD1, ACAD9, TRRAP, GJA1, PMVK, DNAJB12, PEX3, PSMD14, TRIM33, TUBB2A, OGA, NDRG1, ASPSCR1, POMGNT2, RPS20, DDX6, TRIM25, BLVRA, BIRC6, RFC2, DARS2, PCBP1, ARID1A, ANAPC1, SMPD4, PAFAH1B1, ARMC6, ARHGEF1, RNF5, MTOR, EIF4A1, CZIB, TM9SF4, RPTOR, LIG3, PFAS, AHSA1, EXOSC3, TMEM9, YIPF3, DPYSL5, STAM, PRKCD, ARIH1, HK1, SF3B1, THADA, DYNC2H1, EMC8, SSR4, DYNLT1, NEDD8, FLNA, SSR3, ELOB, IPO13, POM121C, TMED3, NAA10, UFL1, SLC25A22, SCAMP2, ACP1, BUB1, SHPK, AAAS, MRPS7, HSPB1, ARPC1B, MACROD1, ABCE1, BPHL, ACAT1, BAG2, PSMC3, ATR, DDX23, POLR3C, SCO2, PCNA, EIF2D, EIF2S2, TTC19, MARS2, SNRPE, PIN1, TRMT1L, TCP1, MT-ATP8, ERP44, TIMM29, GMPR2, RAB10, MCM6, CCT3, UBE2J1, SFXN2, ACTR1A, RFC4, GNE, FDXR, NDUFS1, WDR11, EIF4A2, MIS18A, MBOAT7, UBIAD1, MAPKAPK2, PIP5K1A, POLE, B3GAT3, BABAM2, PSMD8, CDK5, NFS1, TTC27, NAGPA, PTP4A1, LAP3, ARL8B, UBE4B, DCXR, ABCA3, MFN2, SLC30A9, DTL, PC, NT5C3A, COG2, SUPV3L1, ALDH6A1, ST7, TOMM20, SNRNP40, PRKAR2A, MT-CO1, TUBGCP3, HACL2, SGPL1, UBXN6, LCMT1, PGM3, MTCH1, CDC23, YWHAE, DNAJB2, TTK, CISD2, KLC1, SLC39A7, NDUFA9, KIAA2013, RDH10, RPA1, OXCT1, RHOT2, OCRL, CHUK, MEMO1, EIF2B2, LARP4B, QNG1, DIAPH3, ARPC4, CANX, CLN6, UBL4A, COG1, GOLM1, TOMM22, RAB39A, NLE1, LONP1, UBE2G2, COMMD4, ORC5, RNF20, YOD1, POLR2H, UTP20, NUP160, EIF2AK2, RHBDD2, PIP4P1, FASTKD2, NPLOC4, ZC3HAV1, MRPL38, PSMB5, HGS, ABHD12, KLHL11, OTUD5, PSMC1, MTPAP, URB1, GATB, PANK4, CAD, NUP214, KPNA4, TMEM205, WDR48, CBR1, EEF1B2, THUMPD1, EARS2, WDR82, WDR75, GLS, ELOC, YIF1B, SSR1, UBE2E1, TEX264, RTF2, SRM, PPP6R3, NUP210, WARS1, GCAT, TRAPPC8, POLR3B, DCAF1, PAPSS2, RABL3, MCMBP, ATP6V0D1, PSMC5, UBQLN2, CSRP2, DDB1, EEF1D, NME3, TMX3, IARS2, ARL1, PSMC2, ATP6V1A, TLE3, UCHL3, PFKM, RBBP7, PDXP, MDN1, CDK1, AFDN, EHD1, VPS4A, NANS, MGST2, SUCLG2, TMEM223, POLR2L, DERL2, STX18, ARIH2, SLC25A17, TRAPPC1, NSFL1C, PLK1, ERGIC1, CHEK1, PIK3C2A, DRG2, HTT, TMEM209, VPS26B, ERCC6L, SEC61A2, DOCK7, CTBP1, SYNE1, VKORC1, QSOX2, RPAP1, MAP2K3, LRBA, PTPN11, PCK2, NDUFV1, HLA-A, POMT1, PHKA1, NDUFA13, PPP6C, LMAN1, ENTREP3, CAND2, TIMELESS, ABCC1, TRAF6, RAB5IF, SC5D, SLC25A19, SMS, SLC35E1, PPM1F, PSMD2, HAT1, NNT, GART, TMEM115, HEATR3, NIT1, SPCS2, AGPAT4, EXOC2, PKN1, BRAT1, TUBA1C, PRIM1, DHRS4, PSMB2, AP2A1, PMPCB, APRT, CDK9, FARSA, BAG6, ARRB2, PDE12, HACD2, ACTR2, ACBD3, OPA3, CD2BP2, ATP5MF, DAZAP1, IDI1, VPS51, BZW2, ARF4, RCN1, ATP6AP1, ALG8, SERINC1, MTAP, SLC1A3, TMCO1, PDHB, NARS2, ANKRD28, TMEM201, MSTO1, KARS1, GMPS, ANKLE2, METTL13, TARBP1, EEF1G, COX4I1, VPS26A, CLPX, UBE2M, PIK3R4, RAB7A, POLR2A, GMPPA, RAB1A, TMEM59, CLASP2, GLUL, ELAC2, EMC1, WASHC5, YIF1A, POLR1B, RNF185, NSF, SLC38A1, SF3B6, DUS3L, COQ8B, PSMD10, VCPIP1, ATP5MJ, FBXO22, TP53RK, NBAS, MCM3, NEK7, DYM, NGLY1, ELP3, NF1, LRRC40, TMEM70, CDC42, PRPF31, MICOS13, FAM91A1, SMG8, KPNA6, SNX17, KTN1, PIGG, MTHFD1L, BOLA2, TRMT1, HEATR5B, CHAMP1, HMGCR, FOCAD, CFL1, PSMD7, TOE1, SNX14, PSMA3

Column: 41586_2023_6089_MOESM11_ESM.xlsx-Ext_data_Fig9i-144_elements_included_exclusively_in_V1V2-FAM134B
Genes (132): SPRTN, ARL6IP5, SBDS, REEP3, PRMT3, TUBB8, CAND1, NCDN, DSTN, TACO1, RANGAP1, COPE, SCAMP1, FAM184A, EIF5, KPNA2, WFS1, ATP5PD, JAGN1, SART3, SSU72, CYB5R3, COXFA4, RNF114, FABP5, STT3B, SAMHD1, LRRC47, HBS1L, SCFD1, TIMM17B, TNPO1, TUBB2B, PHB1, MT-ND1, SYNGR2, IPO5, PGRMC2, PIGU, SLC19A2, ATL2, MAGED2, COX5A, CSE1L, CHD4, RAB1B, LIG1, GMPPB, ATP2B4, MT-ND4, AP3D1, PHB2, RO60, RNH1, RPL38, EIF3E, DHCR7, TSPO, EML4, YIPF4, ATP5PF, TMTC3, ALG3, EIF2B1, FKBP4, MT-CYB, EIF2S1, SNRNP200, MPI, DPY19L4, ATAD1, SRP68, ATP5ME, SLC37A4, TBL1XR1, CUL3, TRAM2, NOSIP, EIF3M, LRRC59, NCAPG, MTX1, ILKAP, ROMO1, SRP54, CTPS1, REEP4, WDR12, MLEC, SNRPD1, SUGT1, AGK, TMEM161B, GRWD1, CLNS1A, CTNNBL1, COX6C, CYB5A, ABCB7, ZDHHC7, GCLM, KIF11, PPME1, PHF6, PGP, CUL1, NEK9, TRMT112, GRSF1, XPO7, ANP32E, RPS27, ATP5PO, TRIM28, UQCRH, HEATR1, SDF4, CIAO1, SLC25A1, DCTN1, SLC25A24, SEC23IP, DNAJC3, DDX39A, NDUFS3, FBL, SLC7A6, UMPS, ITPA, KPNB1, CXCR4, PRPF6

Column: 41586_2023_6089_MOESM11_ESM.xlsx-Ext_data_Fig9i-418_common_elements_in_V1V2-FAM134B_and_V1-FAM134B_AMFR
Genes (413): RAB3GAP2, OSBPL8, ACSL3, EBP, INTS3, PDS5B, TMEM41B, RTN4, LETM1, USP9X, USP24, NCAPD2, COPS2, SEC24C, NCLN, SPCS1, NUP188, NDC1, ERG28, NELFB, PPP1CA, NCBP1, AUP1, HAX1, LARS1, CDC45, HK2, NAA15, ATP5F1C, DIS3, SCAMP3, EXOC5, QRICH1, GABARAP, CTBP2, THOC6, PUM1, KDELR2, ATAD3A, AP2A2, ESYT2, FAR1, FKBP8, DNAJA2, USP48, ABHD14B, CDK2, ACAD11, SEC61A1, NCAPD3, RTN1, GYS1, ELP1, NARS1, AAMP, PRKDC, SACM1L, PTDSS2, IPO4, MSH6, TMEM97, GPAA1, PTGES2, KIFBP, DNAAF5, PREB, SCYL1, XPOT, IDH2, SEC22B, MCM5, PTDSS1, SLC25A3, OXA1L, CDIPT, MIPEP, IMMT, SLC7A5, ATXN10, PTGES3, PDS5A, SLC25A6, IPO7, DCP1A, SLC27A4, FANCI, ACSL4, ACADSB, XPO1, ATP5F1B, STX5, DPM1, TIMM44, TMED10, EXOC1, RFC5, IARS1, COPB1, ATP1B1, TIMM50, RABGAP1, MKRN2, KPNA3, HSD17B11, COPG1, ADSS2, FASTKD4, SLMAP, CSK, CKAP5, PITRM1, MTREX, SCD, SAE1, NUP205, FAF2, SLC16A1, COX6A1, RHBDD3, TSFM, UBE3C, NCAPG2, RAB3GAP1, NUP93, AMFR, PDXDC1, UBR4, NUB1, NUP107, ATAD3B, HNRNPLL, MACO1, IPO9, REEP2, MT-ATP6, HECTD1, CKAP4, ANO10, NUDT15, ARCN1, COPA, SPTLC2, NOC2L, COQ8A, RTN3, ATP13A1, POMT2, FDPS, EXOC3, AQR, MT-CO3, DDOST, CUL5, AP2S1, RER1, PGRMC1, SLC3A2, SFXN1, RTCA, UQCRQ, ATP5MK, ATP1B3, DHCR24, EIF2B5, EI24, USO1, TNPO3, CUL2, AGPS, RCN2, SIGMAR1, PLAA, NPM3, TOMM70, RAB21, MCM7, ZW10, GBF1, UBAC2, MON2, CHP1, RPN2, ALG6, ACAA2, BSG, PIGT, ABCD3, DCAKD, ORC3, TIMMDC1, SPTLC1, GPR180, CTR9, ANAPC7, NAMPT, GGCX, VAPB, CHCHD3, ALDH3A2, LRPPRC, SLC35F1, DNAJA1, GEMIN5, MAPRE2, TM9SF2, ATP5PB, TMX1, TMED2, EIF4G2, TM9SF3, SAMM50, GAPVD1, CISD1, CPNE3, RMND1, DCTN2, GSK3B, SEH1L, ECPAS, CERS2, HUWE1, MTCH2, SLC25A13, LMAN2, RIC8A, EXOC4, SPART, OSGEP, HM13, CYFIP2, RETREG1, SRPRA, NUP133, OXSR1, CNIH4, SLC30A7, SLC25A10, TBL2, COX15, MRI1, GSTO1, ZMPSTE24, LBR, NT5C, CLPTM1L, SLC7A1, NUP85, ATP2A2, CYFIP1, DEGS1, LCLAT1, TELO2, ARL6IP1, OTUB1, C1QBP, GPS1, LMF2, RAD50, SLC35B2, EMD, MRE11, NCKAP1, TMPO, YWHAB, SEC62, ACAT2, PKN2, RFT1, ATP5F1D, GEMIN4, HDHD5, MGST3, FANCD2, ATP6V1H, SLC25A5, EIF3F, HADHB, DCTN6, PTPN1, SLC35F6, DAD1, SHMT1, VDAC2, CUL4B, VTA1, IPO11, SLC39A14, CLPTM1, CERS6, TMEM161A, KPNA1, ACOT7, NCAPH, PPP2R1A, RPS3, BRCC3, TUBB, SLC25A4, USP5, SRPRB, UQCR10, KDELR1, YIPF5, SOAT1, DPAGT1, CYC1, RPN1, AFG3L2, TMEM33, ATP1A1, TRAM1, DIAPH1, HELLS, TUBB6, SLC4A2, IDH3B, TMED9, SURF4, PIGS, GFM1, PYCR1, TOMM40, ATP5F1A, POR, TRIP13, SKIC2, RECQL, CYB5R1, SLC1A5, RARS1, POLD2, ADSL, PIGK, HSPA14, CLIC4, IRS4, MT-CO2, MAGT1, SUCLA2, GCN1, UNC45A, ICMT, CNOT1, CERS1, ATG9A, CEPT1, COMMD3, BRI3BP, PMM2, VDAC3, TECR, EIF2B3, PAPOLA, CIP2A, PFKL, CNP, SNX27, TARDBP, HADHA, PDCD6, ATP2B1, PYCR3, PYCR2, TMEM208, MYO6, THEM6, ESYT1, ATP9A, B4GAT1, VAPA, STT3A, AP1G1, SEC63, EPRS1, BTAF1, IPO8, COMT, STAG2, RFC3, DNAJC7, HACD3, HSDL2, CPSF3, BCAP31, RDH11, CYP51A1, NSDHL, AIMP2, XPO5, POLD1, HSD17B12, ATP5MG, PRPSAP2, TMEM43, DNAJC11, UCK2, ALG1, VDAC1, THOC2, WAPL, NMD3, MMS19, SEC61B, SLC25A11, TUBGCP2, ACACA, VPS35, FADS2, COA3, DERL1, GSTM3, TBC1D15, LMBR1

Column: 41586_2023_6089_MOESM11_ESM.xlsx-Ext_data_Fig_9k-Unnamed_6
Genes (13): RTN4, REEP2, RTN1, RTN3, RETREG1, USP5, CKAP4, GABARAP, ARL6IP1, ATG9A, GABARAPL1, AMFR, HUWE1
